Paper: PMC10763880
Source: Rummagene, which extracts columns of genes from supplementary tables. Genes are given as human symbols even where the study used another organism, and not in the table's order.

Column: TEMI_13_2295387.nxml--Gene_symbol
Caption: difference between the two groups (80.0% agreement, 16/20). The qRT-PCR results are presented in **Table 1**  Validation results of significantly regulated genes in PPD-stimulated PBMCs between HHC-1 and HHC-23 group in a test set by qRT-PCRHHC-1CXCL38.46CXCL2IL8CSF2SERPINA17.85SERPINE1PROCRSERPINB2ACSL54.42MAP1LC3ASLC3A2FTLTNFRSF1B9.41MMP14ICAM1SOCS3
Genes (16): CXCL3, ICAM1, SOCS3, FTL, MMP14, TNFRSF1B, MAP1LC3A, CXCL2, CSF2, SERPINA1, SERPINB2, SERPINE1, CXCL8, PROCR, SLC3A2, ACSL5
